Paper: PMC5193223
Gene lists read by software from the paper's tables and supplementary files (Rummagene). Names were converted to human gene symbols, whatever the organism studied; row order is not kept.

Column: v1.xml-Table_1-Gene
Genes (9): KCNA7, KCNA4, KCNA1, KCNA10, KCNA3, KCNA6, KCNA5, GAPDH, KCNA2
